Gene lists read by software from the paper's tables and supplementary files (Rummagene). Names were converted to human gene symbols, whatever the organism studied; row order is not kept.

Genes (100): ACTB ACTG1 ADH1B APOO ATP5F1E B2M BAIAP2L1 BGN CALR CCDC80 CD81 CEBPD CFD CFL1 COL1A1 COL3A1 CST3 CTSB CXCL12 CYP1B1 DCN DYNLL1 EEF1A1 EEF2 FAU FTH1 FTL GAPDH H3-3B HLA-B HLA-E HSP90B1 IFI6 IFITM3 IGFBP4 LGALS1 LUM MGP MMP14 MT1E MT2A MYL12A NPC2 OOEP PLEKHA7 PSAP PTMA RPL10 RPL11 RPL14 RPL15 RPL19 RPL23A RPL27 RPL27A RPL29 RPL3 RPL30 RPL32 RPL34 RPL35A RPL36 RPL38 RPL41 RPL7 RPL8 RPLP0 RPLP1 RPLP2 RPS11 RPS12 RPS13 RPS14 RPS15 RPS15A RPS18 RPS19 RPS2 RPS23 RPS25 RPS27 RPS27A RPS3 RPS4X RPS6 RPS8 RPS9 S100A10 S100A11 S100A6 SELENOP SERF2 SPARC TGM2 TIMP1 TMSB10 TMSB4X TPT1 TUBA1B TUBB
Column: media-23.csv--iNMF_1

Genes (96): ADGRF5 ADGRL2 ADGRL4 AFF3 ANO2 AQP1 ARHGAP18 ARHGAP26 ARHGAP29 ARHGAP31 ASRGL1 BMP6 BTNL9 CALCRL CCDC85A CD109 CDH5 CEMIP2 CLDN5 CLEC1A CNTNAP3B CYYR1 DACH1 DLL4 DOCK9 DYSF EDN1 EFNB2 EGFL7 EMCN EPAS1 ETS1 EXOC6 FAR2 FCN3 FLI1 FLT1 GALNT18 GNA14 GRAPL HECW2 HLA-E HPGD ID1 IL18R1 ITGA6 JAM2 KDR KHDRBS2 KIAA1217 LDB2 MAGI1 MCTP1 MEF2C MGAT4A NOSTRIN NOTCH4 NR5A2 NRG3 PCDH17 PECAM1 PLEKHG1 PODXL PREX1 PRKCH PTPRB RALGAPA2 RAMP3 RAPGEF4 RAPGEF5 RASGRP3 RNF144B SAMD12 SEMA6A SH3BP5 SHANK3 SLCO2A1 SLCO4A1 SMAD6 SORBS1 SORBS2 ST6GALNAC3 ST8SIA6 STXBP6 SYNE2 TEK THSD7A TLL1 TM4SF1 TMEM100 TNFSF10 TSPAN12 TSPAN18 VIPR1 VWF WWTR1
Column: media-23.csv--iNMF_2

Genes (97): ABCA1 ABCA9 ADAMTS12 ADGRB3 ADH1B ANGPT1 ARHGAP24 ARHGAP28 BMP5 BNC2 CACNA1D CACNB2 CCBE1 CCDC102B CEMIP COL21A1 COL6A3 COL6A6 COLEC12 CYP7B1 DGKH DLG2 DTNA ELL2 ENAH FGF7 FMO2 FRAS1 FRMD4B GAB1 GALNT17 GBE1 GHR GLIS3 GNAI1 GPC3 GPC6 GRK5 GUCY1A1 HIF1A HIVEP3 HMCN1 HSPA1A INPP4B ITGA8 KAZN LAMA2 LAMB1 LIFR LIMCH1 LMCD1 LSAMP LURAP1L MAML3 MAST4 MCOLN2 MCTP2 MEIS1 MEOX2 NABP1 NAMPT NAV2 NAV3 NCAM2 NEBL NTNG1 P4HA1 PDE3B PDE5A PDZRN3 PIEZO2 PIK3R1 PLCB4 PRKD1 PRRX1 ROBO1 ROBO2 ROR1 RORA RYR2 SCN7A SDK1 SGIP1 SLC38A2 SLC40A1 SLCO3A1 SLIT3 SMYD3 SNED1 ST6GALNAC5 SVEP1 TMEM108 TNIK UNC5C USP53 VMP1 WWOX
Column: media-23.csv--iNMF_3

Genes (94): AFG2A ANLN APOLD1 ARHGAP11A ASPM ATAD2 AURKA AURKB BARD1 BIRC5 BRCA2 BRIP1 BUB1 BUB1B C21orf58 CCDC18 CCNB1 CDCA2 CDCA8 CDK1 CENPE CENPF CENPK CENPP CENPU CEP128 CEP152 CIT CKAP2 CKS2 DEPDC1 DIAPH3 DLGAP5 DTL E2F7 ECT2 EZH2 FANCI GAS2L3 GTSE1 H2AZ1 HELLS HMGB2 HMMR IQGAP3 KIF11 KIF14 KIF15 KIF18A KIF20B KIF23 KIF2C KIF4A KIFC1 KNL1 KPNA2 LMNB1 LMO7 MELK MKI67 MMS22L MYBL1 NCAPD3 NCAPG NCAPG2 NDC80 NEIL3 NSD2 NUF2 NUSAP1 PARPBP PBK POLQ PRIM2 RFC3 RFX8 RTKN2 SACK1D SCLT1 SGO2 SMC4 SPC25 SPDL1 STIL STMN1 SYNE2 TACC3 TOP2A TPX2 TTK TUBA1B TUBB UBE2C VRK1
Column: media-23.csv--iNMF_4

Genes (100): ABCG1 ACSL1 ALOX5 AOAH APBB1IP ARAP2 ARHGAP15 ARHGAP25 ARHGAP26 ATP8B4 C1QA C1QB CARD11 CD163 CD247 CD84 CD86 CDC42SE2 CHST11 CIITA CLEC7A CR1 CRYBG1 CTSB CTSS CYRIB CYTIP DOCK10 DOCK2 DOCK8 DYSF EMB FCGR2A FGD2 FLI1 FMN1 FPR3 FYB1 GPRIN3 GSAP HCK IKZF1 INPP5D IQGAP2 ITGAX KCNE1 KCNMA1 KYNU LAPTM5 LCP1 LCP2 LYN MARCHF1 MARCO MBP MCTP1 MERTK MGAT4A MNDA MRC1 MS4A4A MS4A6A MSR1 MYO1F NCKAP1L OLR1 PDE4B PIK3AP1 PIK3R5 PLA2G7 PREX1 PTPN22 PTPRC PTPRJ RAB20 RAPGEF1 RBM47 RGS1 RIPOR2 SAMSN1 SIGLEC1 SKAP1 SLA SLC11A1 SLC16A10 SLC8A1 SLCO2B1 SMAP2 SNTB1 SRGN ST8SIA4 STAB1 SYK TBXAS1 TFEC TFRC TLR2 VAV3 VSIG4 WDFY4
Column: media-23.csv--iNMF_5

Genes (93): ABCA3 ACOXL ADGRF5 ADGRV1 AGR3 ALCAM ANK3 ARFGEF3 ARHGEF38 ATP11A ATP13A4 C1orf116 CACNA2D2 CAPN8 CCDC141 CD55 CDH1 CEACAM6 CFAP221 CPM CTSH DHCR24 DHFR DNAH5 DUOX1 DUOXA1 EHF ELF3 ERBB4 FHIP1A FREM2 GCNT2 GPC5 GPR39 GPRC5A GRHL2 HHIP HOPX ITGB6 KCNJ15 KCNQ3 KRT19 KRT7 LAMA3 LAMP3 LMO3 LPCAT1 LRP2 LRRK2 MACC1 MACROD2 MAL2 MAP7 MEGF9 MET MLPH MT-ND2 MYO5B MYO5C NAPSA NEDD4L NTN4 P3H2 PEBP4 PIP5K1B PLCH1 RAB11FIP1 RAB27B SAMD12 SCEL SCN1A SCNN1A SFTPA1 SFTPA2 SFTPB SFTPC SFTPD SGPP2 SHANK2 SLC22A3 SLC22A31 SLC34A2 SLC39A8 STK33 STOX2 TACC2 TMC5 TMEM163 TMPRSS2 TTC6 TTN VEPH1 ZNF385B
Column: media-23.csv--iNMF_6

Genes (93): ABI3BP ADAM12 ARHGAP42 ARHGEF26 ATP10A BACH2 BNC2 BOC BRINP3 CFH CGNL1 COL12A1 COL1A1 COL24A1 COL3A1 COL5A1 COL5A2 COL6A3 COL8A1 DAAM2 DMD ELN EPS8 ERG EYA4 FAP FAT4 FBXL7 FBXO32 FGF14 FLRT2 FOXP2 GEM ITGA9 ITGBL1 KCNT2 KLF12 LAMA2 LDLRAD4 LMO7 LTBP1 MEIS1 MICAL2 MLLT3 MSRB3 MYO1E NAALADL2 NALCN NHS NOVA1 NOX4 NTM NXN PALLD PBX3 PCSK5 PDLIM5 PID1 PLCB1 PLSCR4 PRRX1 PSD3 PTGIS RASAL2 RORA RUNX1 RUNX2 SAMD4A SEMA3C SIPA1L1 SLC4A7 SMYD3 SNED1 SOBP SOX5 SPOCK1 SUGCT SULF1 SVIL SYNDIG1 SYNPO2 TENM4 THBS2 THSD4 TPM1 TSHZ2 VCAN VMP1 WWTR1 ZEB1 ZFPM2 ZNF385D ZNF521
Column: media-23.csv--iNMF_7

Genes (27): AGER BPIFA2 CLDN5 COL1A2 CTSE FOXJ1 IDO1 KRT15 KRT5 KRT8 LCN2 LUM LYPD2 MUC1 MYL9 PDGFRB PECAM1 PLA2G2A SFTPA1 SFTPB SFTPC SPMIP6 STMN1 TAGLN TFCP2L1 TSPAN19 TSPAN8
Column: media-17.xlsx-markers_for_covid_analysis-AGER

Genes (27): ACTA2 BCAM CDH5 CFAP144 COL6A2 FBLN1 FOXI1 HOPX KRT15 KRT18 LYNX1 MMP2 MUC2 MYH11 NGFR NREP PI3 PRG4 RAMP2 SCGB1A1 SCGB3A1 SCNN1B SFTPA1 SFTPA2 TMEM190 TPM2 TUBA1A
Column: media-17.xlsx-markers_for_covid_analysis-HOPX

Genes (25): ACTA2 ASCL3 ASRGL1 CAPS CFD CSPG4 DCN EPCAM FGF10 FOXI1 KRT17 KRT6A LRRIQ1 MDK MUC5AC NAPSA NOS2 PECAM1 RBP4 RNASE1 SCGB1A1 SCGB3A1 SFTPB SFTPD TEK
Column: media-17.xlsx-markers_for_covid_analysis-AQP5

Genes (26): AQP3 C1S CAV1 CD24 CFTR CIMAP3 DCN DST DYNLRB2 FBLN1 FOXF1 HP KRT14 MMP10 MUC5AC MYH11 S100A4 SCGB1A1 SFTA2 SFTPA2 SFTPC SLC26A4 SOX4 STAP1 TBX4 TRPC6
Column: media-17.xlsx-markers_for_covid_analysis-PDPN

Genes (21): AGER ASCL2 ASCL3 CFAP276 CLCNKB CTSH DCN ETV5 GSTA1 ITLN1 KRT15 KRT5 LUM MUC5B PSCA S100A8 SFTA2 SFTPB TAGLN TP63 VIM
Column: media-17.xlsx-markers_for_covid_analysis-CAV1

Genes (18): ABCA3 ACTG2 CCDC80 CEACAM5 CIMIP1 FABP4 GSTA2 IGF1 IL33 ITGB4 MUC5B PDGFRA POU2F3 S100A2 SCGB3A2 SERPINB3 SFTPC UPK3B
Column: media-17.xlsx-markers_for_covid_analysis-Unnamed_7

Genes (15): ATP6V1G3 CCN1 COL1A1 CXCL10 DNAH12 FAM3D IGFBP2 KRT13 LAMP1 LAMP3 MSLN PLIN2 SPDEF TFF3 THY1
Column: media-17.xlsx-markers_for_covid_analysis-Unnamed_8

Genes (13): COL6A2 CXCL6 DES ECRG4 LPCAT1 MMP2 NPPC PDPN PGC RARRES2 TP73 TSLP VMO1
Column: media-17.xlsx-markers_for_covid_analysis-Unnamed_9

Genes (9): LUM MKI67 PGC RARRES1 RDH10 RRAD SCG2 SERPINA1 SERPINB4
Column: media-17.xlsx-markers_for_covid_analysis-Unnamed_10

Genes (6): APOD BPIFB1 CADM3 MKI67 NAPSA SERPINB13
Column: media-17.xlsx-markers_for_covid_analysis-Unnamed_11

Genes (5): CFAP95 FOXJ1 HBEGF PLA2G2A TOP2A
Column: media-17.xlsx-markers_for_covid_analysis-Unnamed_12

Genes (24): CCR1 CCR2 CCR3 CCR5 CCR9 CCRL2 CEP97 CXCR6 DPP9 FOXP4 FYCO1 IFNAR1 IFNAR2 IL10RB LZTFL1 NFKBIZ NXPE3 OAS1 OAS3 RPL24 SLC4A7 SLC6A20 TYK2 ZBTB11
Column: media-14.xlsx-GWAS_genes_CellTypeProgram-Gene; media-14.xlsx-GWAS_genes_DiseaseVsHealthy-Gene

Genes (60): C2CD5 CCL4 CCNE2 CCR1 CCR2 CCR3 CCR5 CCR9 CCRL2 CDCP1 CEP97 CFAP418 CSNK2A1 CUL9 CXCR6 DNAJC28 DPP9 EXOSC7 FAM181A FGF21 FSBP FYCO1 GEM GML ICAM3 IFNAR1 IFNAR2 IFNGR2 IL10RB INTS8 IQGAP3 KLHL6 KRTCAP2 LARS2 LIMD1 LTF LZTFL1 MEF2D MIS18A MMP19 MSTO1 NAPSA NDUFAF6 OAS1 OAS3 PAXBP1 PSIP1 PXDNL RABL2B SACM1L SLC4A11 SLC6A20 SYNJ1 TIGAR TMEM158 TMEM50B TRIM17 XCR1 ZBTB11 ZDHHC3
Column: media-14.xlsx-MAGMA_genes_CellTypeProgram-Gene

Genes (38): C2CD5 CCR1 CCR2 CCR5 CDCP1 CEP97 CUL9 CXCR6 DPP9 EXOSC7 FYCO1 ICAM3 IFNAR1 IFNGR2 IL10RB INTS8 KLHL6 KRTCAP2 LARS2 LIMD1 LTF MEF2D MIS18A MMP19 MSTO1 NDUFAF6 OAS3 PAXBP1 PSIP1 RABL2B SACM1L SLC4A11 SLC6A20 SYNJ1 TIGAR TMEM50B ZBTB11 ZDHHC3
Column: media-14.xlsx-MAGMA_genes_DiseaseVsHealthy-Gene

Genes (951): AAK1 AARS1 ABCA10 ABCA5 ABHD12 ABHD3 ACADVL ACAP3 ACBD3 ACOX3 ACOXL ACSL4 ACSS1 ACVR1 ADAM19 ADAR AFF1 AGK AHI1 AK3 AKAP1 AKAP9 ALDH18A1 ALDH1L2 ALG5 ALMS1 ANAPC1 ANAPC5 ANKIB1 ANKRD11 ANKRD12 ANKRD17 ANKRD28 ANKRD36 ANKRD36B ANKZF1 AP3D1 APBA3 ARFGAP3 ARFGEF2 ARHGAP11A ARHGAP42 ARID2 ARID3A ARID3B ARMC5 ARMCX3 ARSB ARSG ASCC3 ASH1L ASPM ASXL1 ASXL2 ATAD2 ATE1 ATG4C ATG5 ATM ATOSA ATP11B ATP13A3 ATP6V0A1 ATP8B2 ATP9B ATRX ATXN1 AVEN BACH1 BCL2L1 BCL2L11 BCLAF1 BET1 BICD1 BIRC6 BLM BLMH BLNK BMAL2 BMP6 BMS1 BRCA1 BRCA2 BRIP1 BRSK1 BTBD7 BTG2 BTN3A2 BUB1 BUB1B C12orf75 C21orf58 CAB39 CABIN1 CABLES1 CADM1 CADPS2 CALU CAMKMT CAMTA1 CARD8 CARMIL1 CARS1 CASP10 CASP3 CBFA2T2 CBFB CCDC137 CCDC14 CCDC174 CCDC186 CCDC66 CCDC88A CCDC88C CCM2 CCNA2 CCNC CCNF CCPG1 CD38 CD99L2 CDC14B CDC25C CDC27 CDC73 CDCA2 CDCA8 CDK14 CDK17 CDK5RAP2 CDK5RAP3 CDK6 CDKAL1 CENATAC CENPE CENPF CENPI CENPK CENPP CENPU CEP128 CEP152 CEP192 CEP295 CEP70 CEP83 CEP85L CEP97 CFAP44 CFAP54 CFLAR CHEK2 CHODL CHST11 CHST15 CIP2A CIT CKAP2L CKAP5 CLASP1 CLDN14 CLIC4 CLINT1 CLOCK CLPTM1L CLSPN CLTC CNDP2 CNKSR1 CNOT6 COG3 COG5 COG6 COL24A1 COMMD1 COPA COPB1 COPB2 COPG1 CORIN CPAP CPEB4 CPNE5 CRACR2B CREB3L2 CSF2RB CSGALNACT1 CSPP1 CSTF3 CTDSPL2 CTH CUL1 CUL7 CUX1 CWC27 CYTIP DAP DBF4 DCC DCPS DDHD1 DDIAS DDX1 DDX11 DEF6 DENND1A DENND1B DENND2C DENND5B DEPDC1B DERL1 DERL3 DGKE DGLUCY DIAPH3 DIPK1A DLG1 DLGAP5 DNAJB1 DNAJC1 DNAJC15 DNAJC3 DNMT1 DOCK2 DOCK8 DRAM1 DRC2 DROSHA DTL DTWD1 DUSP22 DYRK1A E2F8 EAF2 ECPAS ECT2 EDEM1 EDEM3 EEF2K EFHC1 EHBP1 EHMT1 EIF2AK3 EIF2AK4 EIF2B3 EIF3A EIF3E EIF3H EIF5B EIPR1 ELL ELL2 EML6 ENAM ENTPD1 EPRS1 ERC1 ERN1 ERO1B ESR1 ESR2 EVI5 EXOC4 EXOSC1 EXT1 EYA2 EZH2 FAAH2 FAF1 FAF2 FAM107B FAM174B FANCA FANCC FANCI FAR1 FASTKD1 FBH1 FBXL14 FBXO11 FBXO16 FBXO46 FBXW7 FBXW8 FCHSD2 FCRL5 FDPS FERRY3 FGFR1OP2 FHIT FHOD1 FKBP14 FLI1 FNDC3A FNDC3B FOCAD FOXK2 FOXN3 FTO FTSJ1 FUT8 GAB1 GALK2 GALNT2 GAS6 GBF1 GCN1 GEN1 GFPT1 GIGYF2 GINS1 GIPR GLCCI1 GLDC GLG1 GMCL1 GMDS GMNN GNL3 GOLGA1 GOLGA3 GOLGA4 GOLGB1 GOLIM4 GOLPH3 GON4L GOPC GORASP2 GPCPD1 GPHN GPR180 GPR75-ASB3 GPRIN3 GRB2 GTF2I GTF3C2 GTSE1 H1-10 H1-2 H1-3 H2AC20 H2AC6 H2BC11 H2BC14 H2BC26 H2BC5 H2BC9 H4C5 H4C8 HBS1L HDAC7 HDAC8 HDLBP HELB HELLS HELZ HERC2 HERC5 HERPUD1 HIPK2 HJURP HM13 HMCES HNRNPA3 HNRNPC HS2ST1 HSD17B12 HSH2D HSP90AA1 HSP90B1 HSPA1A HSPA1B HSPA8 HSPD1 HSPH1 HTR4 HYCC2 IARS1 IBTK IDE IFIH1 IGF2BP3 IGLL5 IKBIP IL26 IL6R IL6ST ILRUN IMMT INCENP INO80 INPP4A INSIG2 INTS13 INTS6 INTS7 INTS8 IQCB1 IQGAP2 IRF2 IRF4 ITCH ITGA6 ITGA8 ITPR2 JCHAIN JMY KANK1 KATNBL1 KCNN3 KCNQ5 KCP KDM2A KDM4B KDM5D KHDC4 KIF11 KIF13B KIF14 KIF15 KIF18B KIF20B KIF21A KIF22 KIF23 KIF4A KIZ KLC4 KLF13 KLHDC4 KLHL25 KLHL6 KMT2C KNL1 KNTC1 KPNA2 LARP1B LAX1 LCORL LEMD3 LIN52 LIN54 LIN9 LMAN1 LMNB1 LMTK2 LPCAT4 LPIN1 LPXN LRBA LRP4 LRRK1 LTN1 MACIR MAGI3 MAN1A1 MAN1A2 MAN2A1 MANEA MAP4K3 MAPK8 MARCHF6 MARK3 MAST2 MASTL MB21D2 MBD2 MBNL2 MBTPS1 MCC MCEE MCM8 MCTP2 MDM2 MED13L MEF2C MEF2D MEI1 METTL15 MFSD11 MINAR1 MIS18BP1 MKI67 MKLN1 MLXIP MMS19 MMS22L MOGS MON2 MORF4L2 MPHOSPH9 MRPS31 MRTFA MRTFB MSH3 MSI2 MTA3 MTBP MTDH MTHFD1L MTOR MTREX MTX2 MYBL2 MYCBP2 MYH15 MYO19 MYO1D MZB1 NAA16 NAA35 NAP1L4 NAPG NBAS NBEA NCAPD3 NCAPG NCAPG2 NCOA3 NDC80 NDST1 NDUFAF6 NDUFS1 NECAP1 NEDD9 NEK1 NEU3 NFATC2 NFATC2IP NFXL1 NGLY1 NIPAL1 NKTR NNT NOL3 NONO NOP58 NOPCHAP1 NPEPPS NRDC NSD2 NSMCE2 NSUN2 NSUN6 NT5C2 NT5DC1 NUF2 NUGGC NUP210 NUSAP1 NXPE3 OGT ORC2 ORC3 OSBP2 OSBPL3 OSBPL9 OTUD5 OTUD6B OTUD7A OTUD7B OXCT1 OXR1 P2RX1 P2RY8 PALS1 PAPSS1 PARPBP PBK PBRM1 PCCA PCCB PCGF3 PCMTD1 PCNT PDIA5 PDIK1L PDK1 PDS5B PDSS2 PDXDC1 PECAM1 PELI1 PEX14 PGM3 PHC3 PHF21A PHGDH PHIP PHYKPL PIAS1 PIK3CG PIM2 PIP5K1B PJA2 PKD1 PLCG2 PLCL2 PLEKHA8 PLPP5 PMM2 PMS1 PNKP POC1A POGZ POLA1 POLG POLQ POLR1A POLR2B POU2AF1 PPAT PPCDC PPFIBP2 PPIP5K2 PPP1CB PPP1R12B PPP1R15B PPP2R2A PPP2R5E PPP6R2 PRDM1 PRDM15 PREP PRIM2 PRRC1 PSMD1 PSMD14 PSPC1 PTK2B PTPN2 QTRT1 R3HDM1 RAB1A RAB28 RAB2A RAB2B RAB30 RAB6A RABGAP1L RABGGTB RACGAP1 RAD17 RAD18 RAD51AP1 RAD9A RAF1 RALGPS2 RALY RAPGEF2 RAPGEF4 RARS2 RASA2 RASGRP3 RBBP5 RBM15 RBM33 RBM47 RBM6 RCBTB2 RECQL4 RELB RFC5 RFX7 RGS1 RHBDD1 RIC1 RINT1 RMND5B RNF122 RNF123 RNF207 RNF213 RNGTT RPAP2 RRBP1 RRM1 RRM2 RRP36 RSRC1 RTN3 RTTN RUNX2 RUVBL1 RYBP SACK1D SAMD4B SAP30BP SASS6 SCAP SCAPER SCARB1 SCFD1 SCFD2 SCG5 SCLT1 SCMH1 SEC14L1 SEC23A SEC23B SEC24A SEC24D SEC31A SEC61A1 SEC63 SEL1L SEL1L3 SELENOI SELENOS SEMA4A SENP5 SERP1 SETBP1 SETD5 SETDB2 SFMBT2 SFXN4 SHCBP1 SIL1 SKA3 SLAIN1 SLAMF7 SLC10A7 SLC11A2 SLC12A6 SLC15A2 SLC17A9 SLC1A4 SLC25A12 SLC25A42 SLC2A5 SLC30A5 SLC30A7 SLC35D4 SLC35E2B SLC35F2 SLC35H1 SLC38A10 SLC38A12 SLC39A11 SLC41A2 SLC44A1 SLC7A1 SLC7A5 SLCO5A1 SLFN12L SLMAP SLTM SLX4IP SMC3 SMC4 SMCHD1 SMG6 SMG7 SMIM20 SMYD3 SND1 SNRNP40 SNRNP70 SNX29 SOCS7 SOS1 SP3 SPAG4 SPATS2 SPC25 SPCS2 SPOP SPTY2D1 SRBD1 SRM SRP54 SRPK1 SRSF10 SRSF2 SS18 SSBP3 SSR3 ST3GAL2 ST6GAL1 ST7 STAG1 STARD5 STAT1 STAT3 STAU1 STIL STK39 STT3B STX11 STX18 SUB1 SUCLG2 SUCO SUPT5H SUV39H2 SUZ12 SYNE2 SYNE3 SYNJ1 TAF1D TAF4B TAFA5 TAPBPL TARS1 TARS3 TBC1D1 TBC1D23 TBL1XR1 TCEA1 TCF12 TCF25 TCF3 TDRD9 TENT4A TENT5C TERT TESK2 TEX9 TFG TICRR TIMM23B TJAP1 TLE4 TLK1 TM9SF3 TMED3 TMEM117 TMEM181 TMEM184B TMEM214 TMEM39A TMTC2 TNPO3 TNS3 TOMM70 TOP1 TOP2A TOP6BL TOR3A TP53INP1 TP73 TPD52 TPP2 TPST2 TPTE2 TPX2 TRAF3 TRAM1 TRAM2 TRAPPC9 TRIM24 TRIM25 TRIM66 TRIP11 TRPC4AP TRRAP TSC1 TSHR TSLIG3A TSPAN5 TTC3 TTF2 TTLL11 TTLL7 TUBG1 TUBG2 TULP4 TXNDC11 TXNDC15 TYW1 TYW1B U2SURP UAP1 UBA5 UBAP2 UBC UBE2D2 UBE2D3 UBE2E3 UBE2G1 UBE2G2 UBE2H UBE2J1 UBE2O UBE3C UBE4B UBN2 UBR3 UBR5 UBXN4 UMAD1 UNC13B UPF2 USO1 USP3 USP33 USP40 USP48 UVSSA VAV1 VKORC1L1 VOPP1 VPS13A VPS13B VPS36 VPS37B VPS53 VPS54 VPS8 VRK1 VWA8 WAC WDR43 WDR62 WDR64 WDR7 WDR76 WIPI1 WNT5B WRN WWOX XBP1 XKR6 XPO4 XRCC2 XRCC4 XRN1 XRRA1 XYLB ZBP1 ZBTB38 ZBTB40 ZC3H7A ZEB1 ZFAT ZFC3H1 ZGRF1 ZNF207 ZNF215 ZNF281 ZNF407 ZNF518A ZNF532 ZNF586 ZNF706 ZNF714 ZNG1E ZRANB2 ZYG11A ZZEF1
Column: media-20.xlsx-up_1-feature

Genes (1272): A2M AASS ABCA1 ABCB4 ABCC4 ABCG1 ABI3 ABLIM1 ABLIM3 ABR ABTB3 ACSL1 ACTB ACTG1 ACTN1 ADAM12 ADAM28 ADAM9 ADAMTS9 ADARB1 ADD2 ADD3 ADGRF5 ADGRG1 ADGRG3 ADGRG6 ADGRL2 ADGRL4 ADGRV1 AEBP1 AFAP1 AFAP1L1 AFF3 AGPAT4 AGTRAP AHNAK AKAP12 AKAP7 AKT3 ALDH2 ALOX5 ALOX5AP ALYREF AMFR AMOTL1 ANAPC11 ANK2 ANK3 ANO5 ANTXR1 ANXA1 ANXA2 ANXA3 APBB1IP APLP2 APOE APP ARAP2 ARF6 ARHGAP17 ARHGAP24 ARHGAP29 ARHGAP31 ARHGAP6 ARHGDIA ARHGEF1 ARHGEF15 ARHGEF28 ARID5A ARID5B ARL6IP5 ARPC1B ARRB1 ARRDC2 ASAH1 ASAP2 ASPHD1 ATF7IP ATP10A ATP13A2 ATP2B1 ATP5F1E ATP5MC2 ATP5ME ATP5MF ATP5MJ ATP5MK ATP5PB ATP6AP1 ATP6V0B ATP6V1F ATP8B1 ATP8B4 ATRNL1 AURKAIP1 AUTS2 AXL B2M B4GALT5 BACE2 BACH2 BAIAP2 BAIAP2L1 BANK1 BBC3 BCAP31 BCAS4 BCL11A BCL11B BCL2A1 BCL6 BCL9L BEND4 BICC1 BIN1 BLK BMERB1 BMP1 BMP2K BNC2 BRI3 BTF3 BTG1 C12orf42 C12orf57 C19orf53 C1orf162 C3 C8orf34 CACNA1C CACNA2D1 CACNA2D3 CACNB2 CALCRL CALD1 CALM1 CALM3 CALR CAMK1D CARD11 CARD16 CASZ1 CAVIN1 CBLB CCBE1 CCDC102B CCDC141 CCDC178 CCDC6 CCDC85A CCDC85B CCDC92 CCND1 CCND3 CCR6 CCR7 CD109 CD163 CD19 CD200 CD22 CD247 CD27 CD36 CD37 CD40 CD44 CD47 CD52 CD53 CD55 CD63 CD72 CD74 CD79A CD79B CD80 CD81 CD82 CD83 CD84 CD86 CD9 CD93 CD96 CD99 CDC14A CDC42BPA CDC42SE1 CDH11 CDH13 CDK19 CEBPD CELF2 CEMIP CEMIP2 CEP126 CFH CFL1 CGNL1 CHCHD10 CHD3 CHL1 CHPF CHPT1 CIITA CKAP4 CLDN5 CLEC17A CLEC2D CLEC7A CLIC1 CLIC6 CLNK CLTB CMIP CNKSR3 CNN3 CNR2 CNTN4 COL1A1 COL1A2 COL3A1 COL4A1 COL4A2 COL5A2 COL6A2 COL6A3 CORO1A CORO2A COTL1 COX4I1 COX6B1 COX7B COX7C CPNE2 CPQ CR1 CREB5 CRIM1 CRIP2 CRYBG1 CSF1R CSF3R CSMD1 CST3 CST7 CSTB CTBP2 CTDSP1 CTNND1 CTSB CTSD CTSH CTSL CTSS CTSZ CTTNBP2NL CUEDC1 CXCR4 CXCR5 CYB5A CYBA CYFIP2 CYP1B1 CYP7B1 CYRIA DAB2IP DACH1 DAPK2 DBI DBNL DCK DCLK2 DDAH2 DDX60 DDX60L DEK DENND5A DGKG DGKZ DHFR DHRS3 DHRS7 DIAPH2 DLC1 DLG2 DLGAP4 DMD DMXL2 DNTTIP2 DOCK1 DOCK11 DOCK4 DOCK5 DOCK6 DOP1B DPEP2 DPM3 DPYSL3 DST DSTN DTX3L DUSP1 DYNC2H1 DYNLL1 DYRK2 EBF1 EDNRB EEF1A1 EEF2 EEPD1 EFEMP1 EGFL7 EGFR EIF1 EIF1B ELAPOR2 ELF3 ELK4 ELOB ELOVL5 EMC6 EMILIN2 EMP1 EMP3 ENAH ENG EPAS1 EPB41L3 EPHA4 EPS8 ERRFI1 ESRRG ETS1 ETS2 EVA1C EVL EZR FAM117B FAM174C FAM177B FAM20B FAM20C FARP1 FAT4 FAU FBLN1 FBXL7 FCGRT FCHO2 FCMR FCRL1 FCRL2 FCRL3 FCRLA FGD3 FGD4 FGF14 FGFR1 FGFR2 FGR FHL1 FIG4 FKBP8 FLNA FMN1 FMNL2 FMNL3 FMO2 FN1 FNBP1 FNBP1L FNIP2 FOS FOSL2 FOXP1 FRMD4A FRMD4B FRY FSTL1 FTH1 FTL FYB1 FYN GABARAP GABBR1 GADD45GIP1 GALNT17 GALNTL6 GAPDH GAPT GAS7 GBP2 GBP4 GDF7 GEM GLIPR1 GLIS3 GLUL GNA12 GNA14 GNA15 GNAI2 GNAQ GNB2 GNG2 GPC5 GPC6 GPM6A GPR183 GPR39 GPRASP1 GPSM3 GPX3 GPX4 GRAMD1B GRAP2 GRAPL GRB10 GRINA GRK3 GRN GSAP GSN GSTP1 GTF2IRD1 GULP1 H1-0 H3-3B HBA2 HBB HCK HECW2 HEG1 HIF3A HINT2 HIVEP3 HLA-A HLA-B HLA-C HLA-DMB HLA-DPA1 HLA-DPB1 HLA-DQA1 HLA-DQB1 HLA-DRA HLA-DRB1 HLA-DRB5 HLA-E HLA-F HMCN1 HMOX1 HNRNPA1L3 HRAS HSPA12A HSPA4L HVCN1 HYDIN ID2 ID3 IER5 IFI27 IFIT2 IFITM2 IFITM3 IFT57 IGF1R IGF2BP2 IGFBP4 IGFBP5 IGFBP7 IL13RA1 IL18R1 IL1R1 IL1RAP IL3RA IL4R IL7 INO80D INPP4B INPP5A INPP5D INPP5F IRAK3 IRF8 ISG15 ITGA1 ITGA2 ITGA9 ITGAM ITGAX ITGB7 ITM2B ITM2C ITPKB ITPR1 JADE2 JADE3 JAG1 JAM3 JAML JAZF1 JOSD2 JUND JUP KALRN KANK2 KATNAL1 KCNE1 KCNG2 KCNH8 KCNIP4 KCNJ15 KCNJ3 KCNQ3 KDM5B KHDRBS2 KIAA0825 KIAA1217 KIAA1671 KIF13A KIF26B KLF6 KLF7 KLHL29 KLRF1 KMO KRTCAP2 KYNU L3MBTL3 L3MBTL4 LAMA2 LAMA4 LAMB1 LAMB2 LAMP1 LAMTOR1 LAMTOR4 LAPTM5 LASP1 LAT2 LBH LCK LCP1 LDB2 LDLRAD3 LGALS1 LGALS3 LGALS9 LHFPL2 LIMA1 LIMCH1 LINGO1 LIPA LITAF LLPH LMCD1 LMO3 LPAR2 LPGAT1 LPIN2 LPP LRIG3 LRMDA LRP1 LRRC32 LRRFIP1 LRRK2 LSM10 LSM7 LTB LTBP1 LY6E LY86 LYN LYSMD2 LYST MACROD2 MAF MAF1 MAGI1 MAGI2 MAMDC2 MAML2 MAML3 MAP1B MAP2 MAP3K5 MAP4K4 MAPK1 MAPK10 MAPKAPK3 MAPRE2 MARCHF1 MARK1 MBOAT2 MBP MCOLN2 MCRIP1 MCTP1 MECOM MEIS1 MEIS2 MFSD1 MGAT1 MGAT4A MGAT5 MGST1 MIB1 MICAL2 MICALL2 MICU3 MIDN MIF MIPOL1 MITF MMP2 MNDA MOB1B MOB3B MORC3 MOXD1 MPDZ MPEG1 MRC1 MRPL18 MRPL51 MRPL57 MS4A1 MS4A14 MS4A4A MS4A4E MS4A6A MSRB3 MT-ATP6 MT-ATP8 MT-CO1 MT-CO2 MT-CO3 MT-CYB MT-ND1 MT-ND2 MT-ND3 MT-ND4 MT-ND4L MT-ND5 MT-ND6 MT2A MTFP1 MTM1 MTPN MTSS1 MTURN MVB12B MXI1 MYDGF MYH9 MYL12A MYL12B MYL6 MYLIP MYLK MYO10 MYO1B MYO1E MYO1F MYOF MZT2B NAA38 NAALADL2 NACA NAMPT NAXE NCALD NCF2 NCK2 NCKAP1 NCKAP5 NDUFA2 NDUFB10 NDUFB11 NDUFB3 NDUFB7 NDUFS5 NEBL NECTIN2 NEGR1 NEIL2 NEK6 NENF NETO1 NFATC1 NFIA NFIB NFIC NFIX NHS NIBAN2 NIBAN3 NIPAL2 NLGN4Y NOL4L NOP10 NPC2 NR1H2 NR3C2 NRCAM NRP1 NRP2 NSMF NSUN7 NT5E NUCB1 NUPR1 OAZ1 OFD1 OOEP OPHN1 OSBPL1A OSBPL6 OSGIN2 OSMR OST4 P2RY10 P2RY14 P4HA1 PACRGL PACS1 PALLD PAPSS2 PARD3 PARD3B PARP14 PARP15 PARP8 PARVA PARVG PATJ PAX5 PBX1 PBX3 PBXIP1 PCDH15 PCDH17 PCDH9 PCSK6 PDE3B PDE4D PDE7A PDE7B PDGFA PDGFRA PDK4 PDLIM1 PDLIM7 PDZD2 PDZRN3 PEAK1 PEBP1 PEBP4 PELI2 PER1 PET100 PFDN5 PFKFB3 PFN1 PHACTR1 PHACTR2 PHLDB2 PHPT1 PID1 PIGQ PIK3AP1 PIK3CA PIK3CD PIK3IP1 PIK3R6 PIKFYVE PIP4K2A PKIG PLAAT4 PLAC8 PLCB1 PLCB2 PLCL1 PLEK PLEKHA1 PLEKHA4 PLEKHA5 PLEKHA7 PLEKHF2 PLEKHG1 PLEKHG7 PLEKHH2 PLEKHO1 PLIN2 PLS3 PLXDC2 PLXNA2 PLXNA4 PLXNB2 PMP22 POF1B POLR2L POR PPDPF PPFIBP1 PPIA PPIB PPP1CA PPP1R14B PRAG1 PRDX1 PRDX5 PRELID1 PREX2 PRICKLE2 PRKACB PRKAG2 PRKCB PRKCE PRKCH PRKG1 PRKN PRSS23 PRUNE2 PSAP PSD3 PSEN1 PSMA1 PSMB4 PSMB6 PTBP3 PTGER4 PTK2 PTMA PTMS PTPDC1 PTPN12 PTPN14 PTPN6 PTPRB PTPRC PTPRK PTPRM PTPRO PTPRT PTRHD1 PXK PYCARD PYHIN1 QSOX1 RAB11FIP1 RAB11FIP4 RAB31 RAB39A RAB5B RAB8B RABAC1 RABEP1 RACK1 RAI14 RALGAPA2 RAMP3 RAN RAPH1 RARA RASAL2 RASGEF1B RASGRP2 RASSF2 RASSF3 RBFOX1 RBFOX2 RBMS1 RBMS2 RBMS3 RBPMS RCSD1 REL RETREG1 REX1BD RFK RGL1 RGL2 RGS12 RGS7 RHOJ RILPL1 RIMKLB RIN2 RIN3 RIPK2 RIPOR1 RIPOR2 RNASEH2C RNF130 RNF144B RNF145 RNF181 RNF187 RNF217 ROR1 RP2 RPGR RPL10 RPL10A RPL11 RPL13 RPL13A RPL14 RPL15 RPL17 RPL18 RPL18A RPL19 RPL21 RPL22 RPL23 RPL23A RPL24 RPL26 RPL27 RPL27A RPL28 RPL29 RPL3 RPL30 RPL32 RPL34 RPL35 RPL35A RPL36 RPL36A RPL36AL RPL37 RPL38 RPL39 RPL4 RPL41 RPL5 RPL6 RPL7 RPL7A RPL8 RPLP0 RPLP1 RPLP2 RPS10 RPS11 RPS12 RPS13 RPS14 RPS15 RPS15A RPS16 RPS18 RPS19 RPS19BP1 RPS2 RPS20 RPS21 RPS23 RPS24 RPS25 RPS26 RPS27 RPS27A RPS28 RPS3 RPS3A RPS4X RPS4Y1 RPS5 RPS6 RPS6KA2 RPS6KA3 RPS7 RPS8 RPS9 RPSA RRAS2 RTN4 RUBCNL RUNX1T1 RUSC2 RYR2 S100A10 S100A11 S100A16 S100A4 S100A6 S1PR1 SAMD4A SASH1 SAT1 SCIMP SCML1 SCML4 SCOC SDC4 SDCBP SDK1 SDK2 SELENOP SELENOW SELL SEMA3A SEMA3C SEMA6A SEMA7A SERF2 SERINC5 SERPINB1 SERPINB6 SERPINE1 SERPINH1 SESN3 SESTD1 SF3B6 SFT2D2 SFTPA1 SFTPA2 SFTPB SFTPC SGCE SGIP1 SGPP1 SH2B3 SH3BGRL3 SH3BP2 SH3D19 SH3PXD2B SHANK2 SHISAL2A SHROOM3 SIGLEC10 SIPA1L1 SIPA1L2 SLC11A1 SLC12A7 SLC25A13 SLC25A24 SLC25A26 SLC25A37 SLC25A5 SLC25A6 SLC26A3 SLC27A1 SLC27A6 SLC2A3 SLC30A1 SLC38A11 SLC39A10 SLC44A2 SLC4A4 SLC4A7 SLC52A2 SLC61A1 SLC8A1 SLC9A7 SLCO2A1 SLIT3 SMAD3 SMARCA1 SMDT1 SMIM14 SNED1 SNRPG SNX10 SNX2 SNX8 SNX9 SOD2 SORBS1 SORL1 SOX4 SP100 SP110 SPARC SPARCL1 SPATA6 SPCS1 SPIRE1 SPOCK2 SPON1 SPP1 SPTLC2 SRGAP1 SRGN SRP14 SSH2 SSNA1 SSR4 SSU72 ST14 ST6GALNAC3 ST6GALNAC5 STAT5B STAT6 STIM1 STK17A STOM STOX2 STX7 STXBP1 STXBP6 SULF2 SUMO3 SVEP1 SVIL SWAP70 SYCP2 SYDE2 SYNGR2 SYPL1 SYTL2 TACC1 TACC2 TAF7 TAGLN2 TAMALIN TANC1 TANC2 TAX1BP3 TBC1D19 TBC1D2 TBC1D4 TBC1D8 TBL1X TBX5 TC2N TCEA3 TCEAL4 TCF7L2 TCL1A TCP11L2 TCTN1 TEAD1 TENM4 TENT5A TESPA1 TFEB TFEC TFPI TGFBR2 TGFBR3 TGIF1 TGM2 THBS1 THBS2 THRB THSD4 THSD7A TIMM13 TIMP1 TIMP2 TIMP3 TJP1 TLE5 TLR10 TMA7 TMBIM6 TMC8 TMED8 TMEM100 TMEM109 TMEM131L TMEM160 TMEM163 TMEM170B TMOD2 TMSB10 TMSB4X TMTC1 TNFAIP8 TNFRSF10B TNFRSF1A TNFRSF1B TNS1 TOMM7 TP53I11 TPI1 TPM1 TPM2 TPP1 TPRG1 TPT1 TRAF5 TRIM22 TRIM38 TRIM5 TRMT112 TRMT9B TRPC1 TRPM2 TRPM3 TRPS1 TSPAN33 TSPAN4 TSPO TTC39B TTC39C TTC9 TTN TUBA1A TUBA1B TUSC3 TXNIP TXNRD1 UACA UBA52 UBAC2 UBL5 UBTD1 UGCG UGT8 ULK2 UQCR10 UQCR11 UQCRB UQCRQ UST UVRAG VAMP5 VAMP8 VAV3 VCAN VCL VIM VPS16 VWF WASHC4 WDFY2 WDFY3 WDFY4 WWC1 YAP1 YBX3 ZBTB10 ZBTB16 ZBTB46 ZCCHC2 ZDHHC14 ZDHHC2 ZEB2 ZFHX3 ZFP36L1 ZFP36L2 ZFPM2 ZMAT1 ZNF124 ZNF208 ZNF217 ZNF318 ZNF345 ZNF439 ZNF462 ZNF516 ZNF521 ZNF571 ZNF593 ZNF704 ZNF736 ZNF737 ZNF831 ZNF846 ZNF90 ZNFX1 ZNHIT1 ZSCAN18
Column: media-20.xlsx-down_1-feature

Genes (158): A2M ADAMTS9 ADGRF5 ADGRL2 AKAP12 ANTXR1 APBB2 ARHGEF12 B4GALT5 BICC1 BNC2 CACNA1C CACNB2 CALD1 CAMSAP2 CDC42BPA CKAP4 CLDN5 COL1A2 COL3A1 COL4A2 CSMD1 CTBP2 DAPK2 DGKH DHFR DIP2C DLC1 DLG2 DOCK1 DOCK4 DST DYSF EGFL7 ENAH EPAS1 EXT1 FBXL7 FGF14 FGFR1 FMNL2 FN1 FNBP1L FNIP2 GALNT18 GPX3 GRB10 HBA2 HBB IGF2BP2 IL1R1 INO80D IQCJ-SCHIP1 ITGA1 KALRN KIAA1217 KIAA1671 LAMA2 LAMB1 LAMC1 LDB2 LIMCH1 LINGO1 LPP LRMDA LTBP1 MAGI1 MAGI2 MAPK10 MIB1 MPDZ MS4A6A MT-ATP6 MT-ATP8 MT-CO1 MT-CO2 MT-CO3 MT-CYB MT-ND1 MT-ND2 MT-ND3 MT-ND4 MT-ND4L MT-ND5 MT-ND6 NAMPT NAV2 NCKAP5 NEBL NFIA NFIB NHS P4HB PARD3 PARD3B PBX1 PDE4D PDZRN3 PHACTR1 PLCB1 PLXDC2 PLXNA2 PPFIBP1 PRICKLE2 PRKG1 PTPN14 PTPRE PTPRG PTPRM RAI14 RALGAPA2 RAPGEF4 RASAL2 RASGEF1B RBFOX1 RBFOX2 RBMS1 RBMS2 RBMS3 RBPMS RGL1 RIPK2 SASH1 SERPINE1 SFTPB SH3D19 SH3PXD2B SH3RF3 SHANK2 SIPA1L2 SLC25A37 SLC26A3 SLC27A6 SLC38A2 SLC8A1 SLCO3A1 SORBS1 STARD13 STOX2 SVIL TACC2 TANC1 TBC1D8 TEAD1 TFPI THSD4 TIMP3 TJP1 TMTC1 TSHZ2 VWF WDFY3 WWC1 WWTR1 YAP1 ZBTB16 ZFHX3 ZFPM2
Column: media-20.xlsx-up_2-feature

Genes (373): ADAM19 ADAM28 AFF3 AGPAT5 AIM2 ALKBH4 ANGPTL1 ANKRD11 ANKRD12 ANKRD33B ANKRD44 ANKUB1 APOO AQP11 ARHGAP15 ARHGAP17 ARHGAP24 ARID1B ARID5B ATL2 ATM ATP5PD ATRX AZIN1 B4GALT1 BACH2 BANK1 BBLN BCL11A BCL2 BCL2L11 BLK BLNK BMP2K BRIX1 BTG1 C12orf42 C19orf12 C1GALT1 CAMK1D CARD11 CARMIL1 CCDC106 CCNB1IP1 CCND3 CCR6 CD22 CD37 CD74 CD79A CD79B CD83 CEP192 CFAP410 CHPT1 CHST11 CLEC17A CLEC2D CNR2 CNTN5 CNTRL COL10A1 COL19A1 COMMD6 COX7C CR1 CSKMT CSNK1G2 CTU1 CXCR4 CXCR5 CYFIP2 CYTH1 CYTIP DAPP1 DCC DCPS DDRGK1 DDX42 DENND3 DENND4A DGKD DIAPH1 DIP2B DIPK1A DMXL1 DOCK11 DOCK2 DPH1 DRAM2 DYRK1A EBF1 EEF1A1 EHMT1 EML4 ENTPD1 EPN2 EZR FAM117B FAM177B FAM91A1 FAU FCMR FCRL1 FCRL2 FCRL3 FCRL5 FCRLA FGD2 FNBP1 FNBP4 GALNT2 GALNTL6 GGA2 GNB5 GNG5 GNG7 GPCPD1 GPR183 GRAMD1C GRAPL GRK3 H1-2 H2AC6 H2BC11 H2BC14 H2BC5 H3-3A H4C3 HDAC9 HERC5 HIP1R HLA-DPB1 HLA-DQA1 HLA-DQB1 HLA-DRA HLA-DRB1 HLA-DRB5 HNRNPA1 HSPA8 HVCN1 IDI1 IFI16 IFI44L IKZF1 IKZF3 IL26 IMMP2L IMMT INPP5D INPP5F INSYN2B IQSEC1 IRF8 ITPK1 ITPR1 ITSN2 JADE2 JADE3 JAM3 JAZF1 KCNQ1 KLHDC1 KLHDC4 KLHL14 KMT2E L3MBTL1 LAPTM5 LHPP LMBRD1 LRP4 LRPAP1 LRRK1 LSM3 LTB LY86 LYN MARCHF1 MARCHF6 MCOLN2 MCUB MEF2C MFN1 MGAT5 MICAL3 MIF MIS18BP1 MRPL15 MRPL54 MS4A1 MSI2 MTERF4 MTPN MTSS1 MX1 MYCBP2 NCKAP1L NCOA3 NDUFC1 NETO1 NFATC1 NFKB2 NIBAN3 NSA2 NUP210 NUP88 OAS2 OSBPL10 PACS1 PAN3 PARP1 PARP15 PAX5 PCDH9 PCGF5 PDCD4 PDE7A PHTF2 PIK3AP1 PIK3CD PIK3IP1 PIM2 PLAG1 PLCG2 PLEKHA2 POU2AF1 PPM1K PPOX PRDM2 PRKCB PTMA PTPN1 PTPN2 PTPRC PTPRJ QRSL1 QTRT1 RAB15 RAB30 RABEP2 RABGAP1L RALGPS1 RALGPS2 RAPGEF1 RASGRP2 RBM33 RCSD1 RFX7 RHOH RIPOR1 RIPOR2 RNF13 ROMO1 RPL10 RPL12 RPL14 RPL15 RPL18A RPL19 RPL23 RPL26 RPL27 RPL29 RPL30 RPL32 RPL34 RPL35A RPL39 RPL41 RPL7 RPL9 RPLP1 RPS10 RPS12 RPS13 RPS14 RPS15A RPS18 RPS20 RPS21 RPS23 RPS25 RPS27 RPS28 RPS3A RPS4X RPS7 RUBCNL RUNX1 SCAP SCIMP SEL1L3 SELL SESN3 SETBP1 SHISA8 SIPA1L1 SIPA1L3 SLC17A9 SLC37A1 SLC38A1 SLC6A16 SLC9A7 SMAP2 SMCHD1 SNRPB SNX10 SNX2 SNX29 SNX8 SNX9 SP100 SP110 SPDYE1 SPIB SPPL2B SRPK2 SRPRA SSH2 SSPN ST6GAL1 STAP1 STIM1 STK17B STK24 STX7 SUB1 SUCLG2 TACR1 TAF1D TAPBPL TARS3 TBC1D22A TBC1D5 TFEB TFEC THAP6 TM2D2 TMC6 TMC8 TMEM131 TMEM131L TMEM243 TNFAIP8 TNFRSF13C TNRC6B TOMM7 TP53INP1 TRAF5 TRIO TSPAN33 TUBA1A TUT4 TXN TXNDC11 TXNDC17 UBAC2 UBE2D2 USP6NL UST UVRAG VNN2 VOPP1 VPS37B WAC WDFY4 WDR37 YBX1 ZC3H12D ZDHHC21 ZEB2 ZHX2 ZNF567
Column: media-20.xlsx-down_2-feature

Paper: PMC7924267 (part 7 of 11)
